Paper: PMC3483225
Source: Rummagene, which extracts columns of genes from supplementary tables. Genes are given as human symbols even where the study used another organism, and not in the table's order.

Column: pone.0047845.s007.xls-Human_Cerebellum-Gene; pone.0047845.s007.xls-Human_Frontal_Cortex-Gene
Caption: to correlations between NPC1 and AD was performed via an Alzheimer mRNA expression analysis (**Table S3**)  Alzheimer Gene Expression Array. The gene of interest as well as the change in cycle number and fold change with p-values are included for both the analysis of frontal cortex and cerebellum in post-mortem human tissue.(XLS)  Click here for additional data file
Genes (88): A2M ABCA1 ACHE ACTB ADAM9 APBA1 APBA3 APBB1 APBB2 APH1A APLP1 APLP2 APOA1 APOE APP B2M BACE1 BACE2 BCHE BDNF CASP3 CASP4 CDK5 CDKL1 CHAT CLU CTSB CTSC CTSD CTSG CTSL EP300 ERN1 GAP43 GAPDH GNAO1 GNAZ GNB1 GNB2 GNB4 GNB5 GNG10 GNG11 GNG3 GNG4 GNG5 GNG7 GNG8 GNGT1 GNGT2 GSK3A GSK3B HPRT1 HSD17B10 IDE IL1A INS INSR LPL LRP1 LRP6 LRP8 MAP2 MAPT MPO NAE1 NCSTN PKP4 PLAT PLAU PLG PRKCA PRKCB PRKCD PRKCE PRKCG PRKCI PRKCQ PRKCZ PSEN1 PSEN2 RPL13A SERPINA3 SNCA SNCB UBQLN1 UQCRC1 UQCRC2
